Source: Rummagene, which extracts columns of genes from supplementary tables. Genes are given as human symbols even where the study used another organism, and not in the table's order.

Genes (2284): AACS, AAK1, AARS1, AARSD1, AASDHPPT, ABCB1, ABCC1, ABCC4, ABCD3, ABCE1, ABCF1, ABCF2, ABI1, ABI2, ABL2, ABLIM1, ABR, ABRAXAS2, ACAA2, ACACA, ACACB, ACAT2, ACBD3, ACBD5, ACIN1, ACLY, ACOT7, ACP1, ACSL3, ACTA2, ACTB, ACTN1, ACTN4, ACTR1A, ACTR2, ACTR3, ADAM15, ADAR, ADCY9, ADD1, ADH5, ADI1, ADO, ADRM1, ADSL, ADSS2, AFDN, AFG2A, AFTPH, AGAP3, AGFG1, AGFG2, AGL, AGO2, AGPAT3, AHCY, AHCYL2, AHNAK, AHR, AIMP1, AIMP2, AIP, AK2, AKAP1, AKAP11, AKAP12, AKAP13, AKAP8, AKAP9, AKR1B1, ALDH1A2, ALDH2, ALDH3A2, ALDH7A1, ALDH9A1, ALDOA, ALDOC, ALG13, ALMS1, AMFR, AMPD2, ANAPC1, ANAPC7, ANK2, ANK3, ANKHD1, ANKLE2, ANKMY2, ANKRD13A, ANKRD17, ANKRD28, ANKRD30A, ANKS1A, ANKZF1, ANLN, ANO6, ANXA1, ANXA11, ANXA2, ANXA4, ANXA5, ANXA6, ANXA7, AP1B1, AP1G1, AP1M1, AP2A1, AP2A2, AP2B1, AP2M1, AP2S1, AP3B1, AP3D1, AP3M1, AP4E1, APC, APEH, APPL2, APRT, ARAF, ARAP1, ARF3, ARFGAP1, ARFGAP2, ARFGAP3, ARFGEF1, ARFIP1, ARFIP2, ARHGAP1, ARHGAP12, ARHGAP17, ARHGAP21, ARHGAP32, ARHGAP35, ARHGAP5, ARHGDIA, ARHGEF1, ARHGEF10, ARHGEF12, ARHGEF2, ARHGEF5, ARHGEF7, ARID1B, ARID2, ARIH1, ARIH2, ARL13B, ARL2, ARL6IP4, ARL6IP5, ARMC1, ARPC3, ARPIN, ARRB2, ASCC2, ASCC3, ASH2L, ASNS, ASPM, ASPSCR1, ASS1, ATAD1, ATAD3A, ATAD5, ATE1, ATG2A, ATG2B, ATG3, ATG4B, ATIC, ATM, ATOX1, ATP11C, ATP13A1, ATP1A1, ATP2A2, ATP2B1, ATP5F1A, ATP5MC2, ATP5PB, ATP6V0A1, ATP6V1A, ATP6V1E1, ATP6V1H, ATP7B, ATXN10, ATXN2, ATXN2L, AURKA, AURKAIP1, AVEN, AZI2, BABAM1, BACH1, BAG2, BAG3, BAG4, BAG5, BAG6, BAIAP2, BAIAP2L1, BAK1, BASP1, BAZ1A, BAZ1B, BBS4, BCAP29, BCAP31, BCAR1, BCAS3, BCLAF1, BCOR, BCR, BET1, BICC1, BICD2, BIRC2, BIRC6, BLMH, BLTP2, BLVRB, BOD1L1, BOLA2, BPTF, BRAF, BRAT1, BRCA1, BROX, BRSK1, BSDC1, BSN, BUB1B, BUB3, BZW1, C2CD5, C8orf33, CACYBP, CAD, CALCOCO1, CALCOCO2, CALD1, CALM1, CALR, CALU, CAMK1, CAMK1D, CAMK2D, CAMK2G, CAMK4, CAMKK1, CAMLG, CAMSAP1, CAMSAP2, CAMSAP3, CAND1, CANX, CAP1, CAP2, CAPN1, CAPN15, CAPN2, CAPN7, CAPNS1, CAPRIN1, CAPZA1, CAPZB, CARM1, CARS1, CASC3, CASK, CASP8, CAST, CAT, CAV1, CAVIN1, CBL, CBR1, CBS, CBX3, CBX5, CC2D1A, CCDC124, CCDC14, CCDC18, CCDC25, CCDC43, CCDC50, CCDC6, CCDC85C, CCNA2, CCNB1, CCNK, CCNYL1, CCP110, CCT2, CCT3, CCT4, CCT5, CCT6A, CCT7, CCT8, CD2AP, CD47, CD59, CD63, CD81, CDC123, CDC16, CDC23, CDC25C, CDC26, CDC27, CDC37, CDC42, CDC42BPA, CDC42BPB, CDC5L, CDK1, CDK12, CDK2, CDK4, CDK5, CDK5RAP2, CDK5RAP3, CDK6, CDKAL1, CDSN, CDV3, CELF1, CENPE, CENPF, CEP135, CEP152, CEP170, CEP170B, CEP192, CEP290, CEP350, CEP41, CEP55, CEP85, CEP97, CERS2, CFAP91, CFL1, CHAC2, CHAF1A, CHCHD3, CHCHD4, CHD4, CHD7, CHM, CHML, CHMP4B, CHMP5, CHORDC1, CHRNE, CHUK, CIAO1, CIAPIN1, CIP2A, CIRBP, CISD2, CIT, CKAP2, CKAP4, CKAP5, CKB, CLASP1, CLASP2, CLCC1, CLEC16A, CLIC1, CLIC4, CLINT1, CLIP1, CLNS1A, CLPB, CLPTM1L, CLTA, CLTB, CLTC, CLUH, CMAS, CMBL, CNBP, CNDP2, CNN2, CNN3, CNOT1, CNOT10, CNOT12, CNOT3, CNOT4, CNOT7, CNOT9, CNP, COASY, COBLL1, COG6, COMMD3, COPA, COPB1, COPB2, COPE, COPG1, COPG2, COPS2, COPS3, CORO1C, CORO7, COTL1, COX4I1, COXFA4, CPAP, CPD, CPEB4, CPLANE1, CPNE1, CPNE3, CPPED1, CPSF6, CRABP2, CRBN, CREM, CRIP2, CRK, CRKL, CRMP1, CRYBG3, CS, CSDE1, CSE1L, CSK, CSNK1A1, CSPP1, CSRP1, CSRP2, CSTB, CSTF1, CSTF2, CSTF2T, CTNNA1, CTNNB1, CTNND1, CTPS1, CTTN, CTU2, CUEDC2, CUL2, CUL3, CUL7, CUX1, CYB5B, CYB5R3, CYFIP1, CYFIP2, CYLD, CYP20A1, CYP4X1, CYP51A1, DAB2, DAG1, DARS1, DAZAP1, DBN1, DBNL, DCAF7, DCK, DCP1A, DCP2, DCTN1, DCTN2, DCTN4, DCTPP1, DDB1, DDB2, DDHD2, DDI2, DDOST, DDX1, DDX17, DDX19A, DDX20, DDX21, DDX3X, DDX42, DDX46, DDX5, DDX6, DEK, DENND4A, DENND4C, DENR, DESI1, DFFA, DGCR6L, DHCR24, DHX15, DHX29, DHX30, DHX36, DHX57, DHX9, DIAPH1, DIAPH2, DIAPH3, DICER1, DIDO1, DIP2B, DLG2, DLGAP5, DMXL1, DMXL2, DNA2, DNAJA1, DNAJA2, DNAJB1, DNAJB14, DNAJC1, DNAJC13, DNAJC2, DNAJC21, DNAJC5, DNAJC7, DNAJC8, DNAJC9, DNM1L, DNM2, DNMBP, DNMT1, DOCK11, DOCK4, DOCK7, DOCK9, DOP1B, DPH6, DPYSL2, DPYSL3, DPYSL5, DRG1, DSC2, DSG2, DST, DSTN, DTL, DTNBP1, DUSP3, DUT, DVL2, DVL3, DYNC1H1, DYNC1I2, DYNC1LI1, DYNC1LI2, DYNC2H1, DYNLL1, DYRK1A, ECD, ECPAS, EDC3, EDC4, EDRF1, EEA1, EEF1A2, EEF1B2, EEF1D, EEF1E1, EEF1G, EEF2, EFHD2, EFNB2, EFTUD2, EGLN1, EHBP1, EHD4, EIF1AX, EIF2A, EIF2AK2, EIF2AK3, EIF2AK4, EIF2B3, EIF2S1, EIF2S2, EIF2S3, EIF3A, EIF3B, EIF3CL, EIF3D, EIF3E, EIF3G, EIF3H, EIF3I, EIF3J, EIF3K, EIF3L, EIF3M, EIF4A1, EIF4A2, EIF4A3, EIF4B, EIF4ENIF1, EIF4G1, EIF4G2, EIF4G3, EIF4H, EIF5, EIF5A, EIF5B, ELAVL1, ELAVL4, ELOB, ELP1, ELP2, EMD, EML4, ENAH, ENO1, ENSA, ENTR1, EPB41, EPB41L2, EPB41L3, EPN1, EPPK1, EPRS1, EPS15, EPS15L1, EPS8, ERBIN, ERC1, ERCC6L, ERH, ERLIN1, ERMP1, ESD, ESPL1, ESRP2, ESYT1, ETF1, EWSR1, EXOC1, EXOC4, EXOC6, EXOC7, EXOC8, EXOSC10, EYA3, EYA4, EZR, FADS1, FADS2, FAF1, FAF2, FAM111B, FAM114A2, FAM120A, FAM120B, FAM120C, FAM133B, FAM193B, FAM222B, FANCA, FARP1, FARSA, FARSB, FASN, FAU, FBXO22, FBXO30, FBXO9, FCHO2, FDFT1, FDPS, FER, FERMT2, FHL1, FHL2, FHL3, FKBP15, FKBP1A, FKBP3, FKBP4, FKBP5, FKBP8, FLII, FLNA, FLNB, FLOT2, FLVCR1, FMR1, FN3KRP, FNBP1, FNDC3A, FNDC3B, FNTB, FOCAD, FOXK1, FRYL, FSCN1, FTH1, FTSJ1, FTSJ3, FUBP1, FUBP3, FUS, FXR1, FXR2, FYCO1, G3BP1, G3BP2, G6PD, GAK, GAMT, GAPDH, GAPVD1, GARRE1, GART, GATAD2B, GBE1, GBF1, GCA, GCC2, GCLC, GCLM, GCN1, GDI1, GDI2, GEMIN4, GEMIN5, GFPT1, GGA2, GGA3, GGCT, GGNBP2, GHDC, GHITM, GIGYF2, GIPC1, GIT1, GIT2, GJA1, GK, GLI3, GLO1, GLOD4, GLRX3, GLUL, GMDS, GMPS, GNAI2, GNAS, GNB4, GNE, GNL1, GOLGA2, GOLGA3, GOLGA4, GOLGA5, GOLGB1, GOPC, GOT1, GPATCH1, GPD2, GPHN, GPI, GPRC5C, GPRIN1, GPS1, GPSM1, GRAMD1A, GRB2, GRIP1, GRIPAP1, GRK2, GRWD1, GSK3A, GSPT1, GSR, GSTM3, GSTO1, GSTP1, GTF2I, GTF3C1, GTF3C5, GTPBP1, GTSE1, GYS1, H1-4, H2AJ, H2AZ2, H2BC18, H2BC26, H3C1, H4C1, HACD3, HARS1, HAUS4, HAUS6, HBA1, HBS1L, HCCS, HCFC1, HDAC6, HDGF, HDGFL2, HDLBP, HECTD1, HECTD4, HELZ, HERC1, HERC2, HERC5, HEXIM1, HGS, HIP1, HIP1R, HK1, HLA-A, HLA-C, HLCS, HM13, HMGCS1, HMMR, HMOX2, HNRNPA0, HNRNPA1, HNRNPA2B1, HNRNPA3, HNRNPAB, HNRNPC, HNRNPD, HNRNPDL, HNRNPF, HNRNPH1, HNRNPH2, HNRNPH3, HNRNPK, HNRNPL, HNRNPR, HNRNPU, HNRNPUL1, HNRNPUL2, HOOK1, HOXA10, HPRT1, HSD17B12, HSP90AA1, HSP90AB1, HSP90B1, HSPA1A, HSPA4, HSPA4L, HSPA5, HSPA8, HSPA9, HSPBP1, HSPD1, HSPH1, HTATSF1, HTT, HUWE1, IARS1, IBTK, ICMT, IDE, IDI1, IGBP1, IGF2BP1, IGF2BP2, IGF2BP3, IGF2R, IK, IKBKB, IKBKG, ILF2, ILF3, IMMT, IMPDH1, IMPDH2, INA, INF2, INPP4A, INPPL1, INTS7, IP6K1, IPO11, IPO4, IPO5, IPO7, IPO8, IPO9, IQGAP1, IQGAP2, IQGAP3, IRAK1, IRS4, IST1, ISYNA1, ITCH, ITGB1, ITPA, ITPK1, ITPR2, ITPR3, ITPRID2, ITSN1, ITSN2, JAGN1, KARS1, KATNA1, KCTD12, KEAP1, KHDRBS1, KHNYN, KHSRP, KIAA0753, KIAA1671, KIDINS220, KIF11, KIF13B, KIF14, KIF15, KIF1A, KIF1B, KIF21A, KIF23, KIF2A, KIF4A, KIF5A, KIF5B, KIF5C, KIFAP3, KIFBP, KLC1, KLC2, KLC4, KLHL11, KNL1, KNTC1, KPNA1, KPNA2, KPNA3, KPNA6, KPNB1, KTN1, KYAT3, LAMC1, LAMP1, LANCL1, LANCL2, LAP3, LARP1, LARP4, LARP4B, LARS1, LAS1L, LASP1, LATS1, LBR, LCMT1, LCP1, LDHA, LDHB, LEMD3, LGALS3, LIMA1, LIMD1, LMAN1, LMAN2, LMF2, LMNA, LMNB1, LMTK2, LNPEP, LPCAT2, LPCAT3, LPP, LRBA, LRCH3, LRRC40, LRRC47, LRRC59, LRRFIP1, LSM12, LSM14A, LSM14B, LSM2, LTA4H, LTN1, LTV1, LUZP1, LYN, LYPLAL1, LYZ, LZTFL1, MACF1, MACROH2A1, MADD, MAGED1, MAGED2, MAGI1, MALT1, MAP1A, MAP1B, MAP1S, MAP2, MAP2K1, MAP2K3, MAP3K7, MAP4, MAP4K5, MAP7, MAP7D1, MAP7D2, MAP7D3, MAPK1, MAPK14, MAPK3, MAPKAPK2, MAPRE1, MAPRE2, MAPRE3, MARCKS, MARF1, MARK1, MARK3, MAST4, MAT2A, MATR3, MAVS, MCC, MCCC1, MCM3, MCM4, MCM5, MCM6, MCM7, MCMBP, MCRIP2, MDC1, MDH1, MDH2, MDK, MDN1, MELK, MEPCE, METAP1, METTL16, METTL2A, MFN2, MGMT, MGRN1, MGST1, MIA2, MIA3, MIB1, MICAL3, MICALL1, MIF, MINDY3, MIOS, MIS18A, MKI67, MKLN1, MKRN2, MMS19, MON2, MORC3, MOV10, MOXD1, MPDU1, MPDZ, MPG, MPI, MPP1, MPRIP, MPST, MRPL35, MRTFB, MSH2, MSH6, MSI1, MSI2, MSMO1, MSRA, MT-ATP6, MTCH1, MTCH2, MTCL1, MTCL2, MTDH, MTFR1L, MTHFD1, MTMR1, MTMR14, MTMR2, MTMR3, MTMR6, MTOR, MTPN, MTR, MTUS1, MTX1, MUCL1, MVB12A, MXRA7, MYBBP1A, MYCBP2, MYG1, MYH10, MYH11, MYH14, MYH9, MYL6, MYO1B, MYO1C, MYO1E, MYO5A, MYO6, MYO9A, MYO9B, N4BP1, N4BP2, NAA10, NAA15, NAA16, NAA30, NAA50, NAGK, NAMPT, NAP1L1, NAPA, NAPG, NARS1, NASP, NBAS, NBEA, NBEAL1, NBEAL2, NBR1, NCAPD2, NCAPG, NCAPH, NCDN, NCKAP1, NCKAP5L, NCKIPSD, NCOA2, NCOA7, NCSTN, NDC1, NDC80, NDRG1, NDUFB6, NDUFC2, NEBL, NECAP2, NEDD4L, NEDD8, NEFL, NEK1, NEK4, NEK7, NEK9, NEMF, NENF, NES, NEXN, NF1, NFATC4, NFKB1, NFKB2, NFX1, NFXL1, NGLY1, NHERF2, NHLRC2, NHS, NHSL1, NIBAN1, NIBAN2, NISCH, NKAP, NKRF, NMD3, NME2, NMT1, NNT, NOAZFP, NOL8, NOLC1, NONO, NOP56, NPC1, NPEPPS, NPLOC4, NPM1, NR3C1, NRDC, NSD2, NSF, NSFL1C, NSUN2, NT5C3A, NT5DC1, NTMT1, NUB1, NUBP1, NUBP2, NUCLEOLIN, NUDC, NUDCD2, NUDT1, NUDT12, NUDT5, NUF2, NUFIP2, NUMA1, NUMB, NUP107, NUP133, NUP153, NUP155, NUP188, NUP205, NUP210, NUP214, NUP35, NUP62, NUP85, NUP88, NUP93, NUP98, NUS1, NYNRIN, OAT, OBI1, OBSL1, OCLN, OCRL, ODR4, OGA, OGT, OLA1, OPTN, OSBP, OSBPL10, OSBPL3, OSBPL6, OSBPL8, OSBPL9, OTUB1, OTUD4, OTUD6B, OTUD7B, OTULINL, OVCA2, OXR1, P4HB, PA2G4, PABPC1, PABPC4, PACS1, PACSIN2, PAFAH1B1, PAICS, PAIP1, PAK2, PAK4, PALD1, PALLD, PALM2AKAP2, PALS1, PAN2, PANK4, PAPOLA, PARD3, PARG, PARK7, PARP1, PARP14, PASK, PATL1, PAWR, PBDC1, PBK, PC, PCBP1, PCBP2, PCCA, PCDH7, PCM1, PCMT1, PCNA, PCNT, PDAP1, PDCD2L, PDCD5, PDCD6, PDCD6IP, PDE12, PDE3B, PDE4DIP, PDE6C, PDIA3, PDIA4, PDIA6, PDLIM1, PDLIM3, PDLIM5, PDLIM7, PDS5A, PDXDC1, PDZD8, PEBP1, PEF1, PEG10, PEPD, PEX1, PEX14, PEX19, PEX5, PFAS, PFDN1, PFDN6, PFKL, PFKM, PFKP, PFN1, PFN2, PGAM1, PGD, PGK1, PGM1, PGM3, PGRMC2, PHACTR4, PHB1, PHB2, PHF3, PHF5A, PHGDH, PHIP, PHKA1, PHKB, PHLDB2, PHPT1, PI4K2A, PI4KA, PI4KB, PICALM, PIK3C2A, PIK3R4, PIN1, PINX1, PITHD1, PITPNA, PITPNB, PJA1, PJA2, PKM, PKMYT1, PKN1, PKN2, PKP2, PLAA, PLCG1, PLEC, PLEKHA5, PLEKHG3, PLIN3, PLK1, PLPBP, PLS3, PLSCR1, PM20D2, PMM2, PNMA2, PNN, PNP, POLA2, POLD1, POLE, POLR2A, POLR2B, POLR2H, POLR2M, POP1, POR, PPA1, PPAN, PPAT, PPFIA1, PPIA, PPID, PPIL4, PPIP5K2, PPM1B, PPM1G, PPME1, PPP1CA, PPP1CB, PPP1R12A, PPP1R13B, PPP1R13L, PPP1R2B, PPP1R3D, PPP1R9A, PPP1R9B, PPP2CA, PPP2CB, PPP2R1A, PPP2R2A, PPP2R5D, PPP2R5E, PPP3CB, PPP4R1, PPP5C, PPP6C, PPP6R1, PPP6R2, PPP6R3, PRAF2, PRDX1, PRDX2, PRDX3, PRDX5, PRDX6, PREB, PREP, PRKAA1, PRKAA2, PRKAB1, PRKAR1A, PRKAR2A, PRKCA, PRKCB, PRKCD, PRKCH, PRKCI, PRKCQ, PRKD2, PRKDC, PRMT1, PRMT3, PRMT5, PROSER1, PRPF40A, PRPF8, PRPSAP2, PRR14L, PRRC1, PRRC2A, PRRC2B, PRRC2C, PRSS2, PSAT1, PSIP1, PSMA1, PSMA3, PSMA4, PSMA5, PSMA6, PSMA7, PSMB1, PSMB2, PSMB4, PSMB5, PSMB7, PSMC1, PSMC2, PSMC3, PSMC4, PSMC5, PSMC6, PSMD1, PSMD10, PSMD11, PSMD12, PSMD13, PSMD2, PSMD3, PSMD4, PSMD6, PSMD7, PSMD8, PSMD9, PSME1, PSME2, PSME3, PSMF1, PSMG1, PSTPIP2, PTBP1, PTGES3, PTGR2, PTGS2, PTK2, PTPN1, PTPN11, PTPN12, PTPN13, PTPN14, PTPN23, PTPN9, PUM1, PURG, PXN, PYGB, PYGL, PYM1, R3HCC1L, R3HDM1, R3HDM2, RAB11B, RAB11FIP1, RAB13, RAB14, RAB18, RAB1A, RAB24, RAB3A, RAB3GAP1, RAB3GAP2, RAB5B, RAB5C, RAB7A, RABEP1, RABEP2, RABGAP1L, RABGEF1, RABGGTB, RABL6, RAC1, RACGAP1, RACK1, RAD23A, RAD23B, RAD50, RAE1, RAI1, RAI14, RALA, RALGAPA1, RALGAPA2, RAN, RANBP1, RANBP2, RANBP9, RANGAP1, RAP1A, RAPGEF6, RAPH1, RARS1, RASA1, RAVER1, RB1CC1, RBBP4, RBBP6, RBBP7, RBM10, RBM12, RBM14, RBM17, RBM22, RBM27, RBM3, RBM38, RBM4, RBM8A, RBMS1, RBMS2, RBMS3, RBMX, RC3H1, RCC2, RCN1, RDX, RECQL, REEP5, RELA, REPS1, RETSAT, RFC3, RHBDD2, RHEB, RHOA, RHOC, RHOT1, RHOT2, RICTOR, RIF1, RIMOC1, RIOK1, RIOK2, RIOK3, RIPK1, RIPK2, RIPOR1, RLIG1, RMDN3, RNASEH2A, RNF10, RNF114, RNF123, RNF170, RNF213, RNF214, RNF25, RNF31, RNF40, RNH1, RNPEP, RNPS1, RO60, ROBO1, ROCK1, ROCK2, RP9, RPA1, RPA2, RPA3, RPAP2, RPAP3, RPL10, RPL10A, RPL11, RPL12, RPL13, RPL13A, RPL14, RPL15, RPL17, RPL18, RPL18A, RPL19, RPL21, RPL23, RPL23A, RPL24, RPL26, RPL27, RPL27A, RPL28, RPL29, RPL3, RPL30, RPL31, RPL32, RPL34, RPL35, RPL35A, RPL36A, RPL37, RPL37A, RPL4, RPL5, RPL6, RPL7, RPL7A, RPL8, RPLP0, RPLP2, RPN1, RPS10, RPS11, RPS12, RPS13, RPS14, RPS15, RPS16, RPS17, RPS18, RPS19, RPS2, RPS23, RPS24, RPS25, RPS27A, RPS27L, RPS3, RPS3A, RPS4X, RPS5, RPS6, RPS6KA1, RPS6KA3, RPS6KB1, RPS7, RPS8, RPS9, RPSA, RPTOR, RRBP1, RRM1, RRM2, RSL1D1, RTCB, RTL8B, RTN1, RTN3, RTN4, RTRAF, RUFY1, RUFY3, RUVBL1, RUVBL2, RYR1, SACK1D, SACM1L, SACS, SAFB, SAFB2, SAMD4B, SAMM50, SAR1B, SARAF, SASS6, SAV1, SBF1, SBSN, SCAF11, SCAF4, SCAMP3, SCAPER, SCD, SCFD1, SCIN, SCRIB, SCRN2, SCRN3, SCYL1, SCYL2, SCYL3, SDCCAG8, SEC16A, SEC22B, SEC23A, SEC23B, SEC23IP, SEC24A, SEC24B, SEC24C, SEC24D, SEC31A, SEC61A1, SEC61B, SEC63, SECISBP2, SEH1L, SELENBP1, SELENOS, SEMG1, SENP6, SEPSECS, SEPTIN6, SEPTIN7, SERBP1, SERPINB1, SERPINB6, SERPINH1, SETD2, SETX, SF1, SF3A1, SF3A3, SF3B2, SF3B3, SF3B4, SFPQ, SFXN1, SGTA, SH2B1, SH2D4A, SH3GL1, SH3GLB1, SH3GLB2, SH3PXD2B, SH3RF1, SHC1, SHMT1, SHTN1, SIPA1L1, SIPA1L2, SIPA1L3, SKA3, SKIC2, SKIC3, SKIC8, SKP1, SLAIN2, SLC12A2, SLC12A4, SLC12A6, SLC12A7, SLC16A1, SLC19A1, SLC1A5, SLC25A3, SLC25A6, SLC26A6, SLC29A1, SLC2A1, SLC30A1, SLC35F6, SLC38A2, SLC39A14, SLC3A2, SLC44A1, SLC44A2, SLC4A1AP, SLC4A2, SLC6A15, SLC7A1, SLC7A5, SLFN11, SLK, SLMAP, SMAD2, SMAD4, SMAD9, SMAP1, SMAP2, SMARCA1, SMC1A, SMC2, SMC3, SMC4, SMCHD1, SMCR8, SMG1, SMG5, SMG6, SMG7, SMG8, SMN1, SMPD4, SMYD2, SMYD5, SNAP23, SNAP29, SNCA, SND1, SNRNP200, SNRNP70, SNRPA, SNRPB, SNRPC, SNRPE, SNUPN, SNX1, SNX12, SNX2, SNX27, SNX3, SNX6, SNX9, SOAT1, SOD1, SON, SORBS1, SORBS3, SOS1, SOWAHC, SPAG5, SPAG7, SPAG9, SPART, SPATS2, SPATS2L, SPCS1, SPDL1, SPECC1, SPECC1L, SPEN, SPTAN1, SPTBN1, SPTBN2, SPTLC1, SPTLC2, SQSTM1, SRA1, SRCAP, SREK1IP1, SRGAP2, SRI, SRM, SRP68, SRP72, SRPK1, SRPK2, SRPRA, SRPRB, SRRM1, SRRM2, SRRT, SRSF1, SRSF10, SRSF11, SRSF3, SRSF4, SRSF7, SRSF9, SS18, SSH2, SSRP1, SSX2IP, ST13, STAM, STAM2, STAT1, STAT3, STAT5B, STAU1, STAU2, STBD1, STEAP3, STIP1, STK10, STK24, STK26, STK39, STK4, STRAP, STRIP1, STRN, STRN3, STRN4, STT3A, STT3B, STUB1, STX12, STX17, STX7, STXBP4, SUGP2, SUGT1, SULT1A1, SUMO1, SUMO3, SUPT16H, SUPT5H, SURF4, SV2A, SVIL, SYAP1, SYNCRIP, SYNE2, SYNJ1, SYNRG, TAB1, TAB2, TAB3, TACC1, TACC2, TACC3, TAF15, TAGLN2, TANC1, TANC2, TANK, TAOK1, TAOK2, TARBP1, TARDBP, TARS1, TAX1BP1, TAX1BP3, TBC1D10B, TBC1D13, TBC1D15, TBC1D2B, TBC1D4, TBC1D5, TBC1D9B, TBCA, TBCB, TBCC, TBCD, TBCE, TBK1, TBL2, TCAF1, TCF12, TCF20, TCOF1, TCP1, TDRD3, TDRD7, TDRP, TECPR2, TECR, TELO2, TENT4B, TEPSIN, TES, TEX264, TFCP2, TFG, TFRC, TGFB1I1, THADA, THOP1, THRAP3, THUMPD3, TIA1, TIAL1, TIPRL, TJP1, TJP2, TK1, TKT, TLN1, TLN2, TM9SF1, TM9SF2, TM9SF3, TM9SF4, TMBIM1, TMED10, TMEM168, TMEM214, TMEM230, TMEM263, TMEM43, TMEM63A, TMEM63B, TMF1, TMPO, TMUB1, TMUB2, TMX1, TNIK, TNIP1, TNPO1, TNPO3, TNRC6A, TNRC6B, TNRC6C, TOLLIP, TOM1L1, TOM1L2, TOMM70, TOP1, TOP2A, TOP2B, TOP3B, TOR1AIP1, TP53, TP53BP1, TP53BP2, TPI1, TPM3, TPM4, TPP2, TPPP, TPR, TPT1, TRAF2, TRAF4, TRAF6, TRAFD1, TRAPPC8, TRIM25, TRIM26, TRIM28, TRIM32, TRIM33, TRIM4, TRIM47, TRIM5, TRIM56, TRIM9, TRIO, TRIP11, TRIP12, TRIP13, TRIP4, TRIP6, TRIR, TRMT2A, TRNAU1AP, TSC2, TSG101, TSLIG3A, TSLIG3B, TSN, TSPAN3, TSPAN6, TSR1, TTC1, TTC27, TTC28, TTC3, TTC4, TTC5, TTF2, TTK, TTLL12, TUBA1B, TUBA1C, TUBB, TUBB2A, TUBB4B, TUBGCP2, TUBGCP3, TUBGCP6, TUFM, TUT4, TUT7, TWF1, TXLNA, TXLNG, TXN, TXNDC5, TXNL1, TXNL4A, TXNRD1, TYMS, U2AF1, UBA1, UBA6, UBAP1, UBAP2, UBAP2L, UBE2C, UBE2M, UBE2NL, UBE2O, UBE2Q1, UBE3A, UBE3C, UBE4A, UBE4B, UBFD1, UBL7, UBP1, UBQLN1, UBQLN2, UBR1, UBR4, UBR7, UBXN1, UBXN4, UCHL1, UCHL3, UCK2, UFC1, UFD1, UFL1, UFSP2, UNC45A, UNK, UPF1, UPF2, UPF3B, URI1, USO1, USP10, USP11, USP13, USP14, USP15, USP16, USP19, USP22, USP24, USP33, USP34, USP4, USP40, USP47, USP5, USP54, USP7, USP8, USP9X, UTP20, UTRN, VAPA, VAPB, VARS1, VBP1, VCL, VCP, VDAC1, VDAC2, VDAC3, VEZT, VIM, VPS13A, VPS13C, VPS13D, VPS16, VPS18, VPS26A, VPS28, VPS29, VPS35, VPS37A, VPS37B, VPS37C, VPS4B, VPS52, WAPL, WASF1, WASF2, WBP11, WBP2, WDCP, WDR1, WDR41, WDR44, WDR47, WDR62, WDR7, WDR77, WIPF2, WIPI2, WLS, WNK1, WNK2, WNK3, WWP1, XIAP, XPO1, XPO5, XPO7, XPOT, XRCC5, XRCC6, XRN1, XRN2, YAP1, YARS1, YBX1, YBX3, YES1, YIF1B, YIPF5, YLPM1, YOD1, YTHDC2, YTHDF1, YTHDF2, YTHDF3, YWHAB, YWHAE, YWHAG, YWHAH, YWHAQ, YWHAZ, ZBTB25, ZC3H11A, ZC3H12C, ZC3H14, ZC3H15, ZC3H4, ZC3H7A, ZC3H7B, ZC3HAV1, ZCCHC17, ZCCHC8, ZFP36L2, ZFR, ZFYVE16, ZFYVE9, ZMIZ1, ZMPSTE24, ZNF207, ZNF292, ZNF318, ZNF598, ZNF622, ZNF638, ZNF703, ZNRD2, ZPR1, ZRANB2, ZSWIM8, ZW10, ZYX, ZZEF1
Column: mmc5.xlsx-TMT_quants-Gene_Symbol
Caption: Table S4

Genes (22): BIRC2, CNOT4, CYLD, MKRN2, PJA1, PJA2, RNF123, RNF170, RNF214, SH3RF1, TRAF2, TRAF4, TRIM26, TRIM32, TRIM4, TRIM5, UBE3A, UBE4A, USP13, USP5, XIAP, YOD1
Column: mmc5.xlsx-Proteins_UP_1_5x-Gene_Symbol
Caption: Table S4

Paper: PMC7873701
